Source: Rummagene, which extracts columns of genes from supplementary tables. Genes are given as human symbols even where the study used another organism, and not in the table's order.

Genes (24): PIK3C3, VIM, PIK3CD, PIK3R5, PIK3R2, TWIST1, SNAI2, TWIST2, PIK3R1, SNAI1, GAPDH, KCNA1, NANOG, PIK3CB, CDH1, ZEB2, MAPKAPK5, PIK3CA, PIK3R6, PIK3C2A, SOX2, PIK3CG, ZEB1, ACTB
Column: MOL2-14-139-s002.docx-1-Gene
Caption: The following lentiviral‐based vectors containing short hairpin (sh)‐RNA were purchased from Sigma‐Aldrich (Table **S1**)  Table S1. List of shRNA used in the study. Table S2. Sequences of primers used for qPCR analysis. Table S3. Information of HNSCC cell lines, p110α level and sphere‐forming ability. Table S4. Information of various inhibitors used in the screening and their major targets  Click here for additional data file

Paper: PMC6944113
